Gene lists read by software from the paper's tables and supplementary files (Rummagene). Names were converted to human gene symbols, whatever the organism studied; row order is not kept.

Genes (33): ADH1A, UGT1A4, HMGCS2, LCAT, CFHR5, AKR1C4, SLC6A12, UGT2B17, IL17RD, MAPK10, SGPP2, UGT2B7, SULF1, DCXR, MAT1A, SORD, GALNT15, HIF3A, HSD17B6, CFHR4, LPA, GSTZ1, ADH1C, ADH1B, ALDH6A1, GNMT, ADH4, ALDH2, ELOVL6, LAMA4, GSTA1, SULT1A2, SLC22A1
Column: 13293_2025_721_MOESM1_ESM.pdf-5-TAA

Paper: PMC12131374
